Paper: PMC6036754 (part 6 of 6)
Gene lists read by software from the paper's tables and supplementary files (Rummagene). Names were converted to human gene symbols, whatever the organism studied; row order is not kept.

Column: ijbsv14p0833s1.xlsx-metabolic-metmodule19
Caption: Table S1  Click here for additional data file
Genes (39): ALDH2, AMPD1, BLOC1S5, BMP6, BZW2, CD79A, CFAP418, CPNE5, DERL3, FBXL2, GNG7, GTF3A, IGK, IGL, IGLL5, IRF4, ISG20, JCHAIN, KLF8, MEGF8, MEI1, PCOLCE, PIGR, PIM2, PKHD1L1, PNOC, PNPT1, SEMA4A, SH3GL3, SLC15A2, SPAG4, TAGLN3, TENT5C, TMEM160, TMTC4, TNFRSF17, TP53INP1, TXNDC5, ZNF668

Column: ijbsv14p0833s1.xlsx-metabolic-metmodule20
Caption: Table S1  Click here for additional data file
Genes (57): ABCB1, ACSL6, ADORA2B, AOAH, ATP8B4, C1QTNF1, C8orf48, CADPS, CD84, CD86, COXFA4, CPLX1, CR1, CXCL5, DNASE2B, FMO1, GFOD1, IGF2, INS-IGF2, INTS5, KRT80, KRTAP19-3, LPL, LRRC34, LSP1, MICALL2, MYH4, NFASC, NPC1, NR5A2, PCLO, PHACTR3, PHF14, PI4K2A, PPIB, PSAP, PTPN2, RBM26, RND3, RUNDC3A, SCN3B, SLC26A11, SLC37A2, SPATA22, SPIRE1, TAF5L, TDRD3, TMEM121B, TMEM198, TNFRSF9, TNFSF11, UNC13A, UNC5A, VGF, VSIG10L, XG, ZDHHC15

Column: ijbsv14p0833s1.xlsx-metabolic-metmodule21
Caption: Table S1  Click here for additional data file
Genes (56): ARK2N, ATAD2, BIN2, BLNK, BORCS7, C16orf54, CBLN3, CD163L1, CD1D, CDK5RAP1, DAAM2, DERL1, DHRS13, DNAJC19, DNTTIP1, EHMT2, EPB41L3, FANCI, FGD2, FRAT1, GRSF1, GSPT2, GTSE1, HIBCH, KBTBD8, KGD4, MARVELD2, MAT2B, MINPP1, MMEL1, MYBL2, NDEL1, NDUFA9, OPA1, PEX5, PFN2, PPFIA4, PRKAR2B, RAB2A, RECQL4, SEC24A, SKP1, SLC30A9, SMIM7, SNX25, SPC24, ST6GAL1, ST8SIA4, STARD8, TMED7, TMEM167A, TMEM9B, TMTC1, TPST2, USP15, ZSCAN32

Column: ijbsv14p0833s1.xlsx-metabolic-metmodule22
Caption: Table S1  Click here for additional data file
Genes (52): AJUBA, AK2, ALG10, AMZ2, ARMCX1, ARNT, BOD1, CAVIN3, CNNM3, DUSP12, GLI2, GPT, HLTF, HMCES, ICA1, IL21R, JTB, LOX, MAPDA, MCM9, METTL23, MRFAP1, MYLIP, MZT2A, MZT2B, NT5C3B, PIK3R2, POLR1D, PRPF40A, PTMA, PTPRO, RBMX2, SEMA3C, SLC22A15, SNAP47, SOX9, TDG, TLX1, TMED9, TMEM102, TMSB4X, TRAK2, TSPYL5, TTC17, UBE2Q2, UPF1, ZNF124, ZNF451, ZNF486, ZNF518B, ZNF654, ZNF830

Column: ijbsv14p0833s1.xlsx-metabolic-metmodule23
Caption: Table S1  Click here for additional data file
Genes (47): ADCK5, ADGRF5, ATP13A5, BEX3, BRD2, BRD4, CCDC66, CDH5, CDKN2D, CRADD, DHDH, EIF5B, ESAM, FBXL15, HDAC5, HEATR6, HLX, INAFM1, ISLR, KCNK10, KDR, KIF20B, KPNB1, LAMB2, LZTS2, MAP10, MAP3K7CL, MYL5, NAGS, NHERF4, NINL, NREP, NUDT11, PODNL1, PRAC1, PROSER2, RASEF, SLC52A1, SMARCAL1, SRSF6, SSX2IP, TPM1, TTF1, VEZT, VWF, WDR33, YPEL2

Column: ijbsv14p0833s1.xlsx-metabolic-metmodule24
Caption: Table S1  Click here for additional data file
Genes (46): AIM2, ARHGAP9, ARHGEF6, ATF6B, BANK1, BEND4, CACNA1G, CCDC88C, CCL21, CCR7, CD38, CDT1, CHST15, CPM, CR2, CXCL13, DIO1, FCGR2B, FDCSP, GLIPR2, GLYR1, IL10RA, IL18RAP, KCNMB3, KIFC1, KIT, MSMB, NCF1, P2RX5, PIK3CG, PLEK, PVRIG, RHOH, RPL39L, SASH3, SEMA4D, SMAP2, THEMIS2, TMEM156, TOB1, TOX2, TRAF3IP3, UQCC2, XCL2, ZFP14, ZNF382

Column: ijbsv14p0833s1.xlsx-metabolic-metmodule25
Caption: Table S1  Click here for additional data file
Genes (45): C2CD4B, CIT, DCAF12L1, DHPS, DNAJB12, DNAJC12, DYRK4, EML6, FAXDC2, FFAR4, FLYWCH1, GCSH, GLDN, GOLGA6L9, HEPACAM2, HMGN2, IFT22, INSYN2A, KCNJ2, KCNK3, KLHL32, L2HGDH, MAGEB3, MBOAT2, MRPL47, MSANTD4, NEDD4L, NXPE1, PCSK1, PDE9A, RAB15, RASD2, RBM3, RDH11, RPA4, SCNN1A, SERPINA3, SHISA2, SIDT1, STXBP1, STYXL1, SYT4, SYTL5, TRAM1L1, TRMT5

Column: ijbsv14p0833s1.xlsx-metabolic-metmodule26
Caption: Table S1  Click here for additional data file
Genes (43): CCL14, CCPG1, CETN2, CHPF2, CNST, COL5A3, DCLRE1B, DNAJB9, EDRF1, FAM241B, FGF9, FHIT, FHOD1, FICD, GGCT, GPM6A, HECTD4, JMY, LGI1, LYSMD1, MICU3, OR7A17, PON2, PPIL6, PSMA1, PUF60, RCAN2, SAPCD2, SCN3A, SETD4, SLC25A12, SLCO4A1, SPSB1, SSR4, SYT16, TMEM35A, TMOD1, TNFRSF25, TNFSF18, TNS2, UBE2T, UCP2, ZNF540
